Paper: PMC8337057
Gene lists read by software from the paper's tables and supplementary files (Rummagene). Names were converted to human gene symbols, whatever the organism studied; row order is not kept.

Column: fgene-12-687979.nxml--Gene_symbol
Caption: compared with normal samples and correlated with the tumor immune microenvironment (Figure 4 and **Table 2**)  Basic information of the 12 crucial genesPLA2G2DCD19IKZF3MS4A1TMEM156PLAC8ZC3H12DFCRL3TNFRSF13BP2RY10PNOCFCRL5
Genes (12): CD19, FCRL3, FCRL5, IKZF3, MS4A1, P2RY10, PLA2G2D, PLAC8, PNOC, TMEM156, TNFRSF13B, ZC3H12D
